Paper: PMC11372658
Gene lists read by software from the paper's tables and supplementary files (Rummagene). Names were converted to human gene symbols, whatever the organism studied; row order is not kept.

Column: NIHMS2004875-supplement-2.xlsx-merged_Final_annotated_tags-Unnamed_12
Genes (179): ABCG1, ABTB1, ACOX3, ACTL8, ADGRG5, ADI1, AFF3, AGK, AGPAT3, ANXA8, AP1M2, APRT, ATP9B, AXIN1, BAIAP2, BOP1, C17orf67, C19orf12, C1QL1, C2CD2, CABP5, CACNA1I, CACNG2, CASZ1, CBFA2T3, CCDC187, CDH4, CDK2AP1, CDON, CFAP46, CHMP1A, CIMIP6, CLCN4, CLDN18, CLEC6A, CLXN, CNTN6, COL5A1, CPAMD8, CPNE7, CRHR2, CSF3R, CUL2, CWH43, DAOA, DCLK1, DEFB115, DNAJB8, EDN2, EIF3B, ELN, ENTPD8, ENTREP2, ESRRG, EVI5, EVL, FAT3, FBN3, FERMT1, FGF3, FGF9, FIBCD1, FOXN3, FZD8, GAL, GALR1, GNAS, GOSR2, GPBP1, GPHN, GPR161, GPRC5B, GRIN2A, GSTA3, GUCY1A2, HLX, HPCAL1, HS6ST1, IFFO2, IFT122, IL18, IL20RB, ISCU, KANK1, KCNAB2, KCNG2, KIAA0930, KLHDC4, KLHDC7A, KLHL21, KLHL26, KLHL38, KNDC1, LOC102723475, LORICRIN, LRRC4C, MAGEB18, MARCHF10, MCF2L, MISP, MMP17, MSI2, MUC3A, MUC5AC, MYO1G, NCAN, NR2C2AP, NRXN3, NSUN6, ONECUT3, OPTC, ORM1, OTOF, P2RY10, PARP10, PAX2, PAX7, PDE9A, PHACTR3, PIK3R3, PLXNA1, PPP2R2C, PPP2R5B, PPP6R1, RBFOX3, RGL4, RIMBP2, RIPK4, RNF213, RPEL1, RPS21, RPS6KL1, RUMY3, SALL1, SCAF4, SCARA5, SERPINA12, SHC2, SHH, SLC22A11, SLC22A12, SLC35F3, SLC4A5, SLC6A11, SLCO3A1, SLK, SNX8, SOX8, SPEF2, SPINK2, SRL, STX2, SYNJ2, SYTL3, TARS1, TDRP, TFF3, TIMP3, TJP1, TLR10, TLR3, TMBIM1, TMEM114, TMEM41A, TMPRSS2, TNFRSF6B, TOM1, TRIM43, TSHZ2, TYK2, UBE2G2, UBE3A, UBL4B, VIPR2, ZBTB42, ZC3H6, ZNF557, ZNF579, ZNF624

Column: NIHMS2004875-supplement-2.xlsx-merged_Final_annotated_tags-Unnamed_13
Genes (180): ABCG1, ABTB1, ACOX3, ACTL8, ADGRG5, ADI1, AFF3, AGK, AGPAT3, ANXA8, AP1M2, APRT, ATP9B, AXIN1, BAGE4, BAIAP2, BOP1, C17orf67, C19orf12, C1QL1, C2CD2, CABP5, CACNA1I, CACNG2, CASZ1, CBFA2T3, CCDC187, CDH4, CDK2AP1, CDON, CFAP46, CHMP1A, CIMIP6, CLCN4, CLDN18, CLEC6A, CLXN, CNTN6, COL5A1, CPAMD8, CPNE7, CRHR2, CSF3R, CUL2, CWH43, DAOA, DCLK1, DEFB115, DNAJB8, EDN2, EIF3B, ELN, ENTPD8, ENTREP2, ESRRG, EVI5, EVL, FAT3, FBN3, FERMT1, FGF3, FGF9, FIBCD1, FOXN3, FZD8, GAL, GALR1, GNAS, GOSR2, GPBP1, GPHN, GPR161, GPRC5B, GRIN2A, GSTA3, GUCY1A2, HLX, HPCAL1, HS6ST1, IFFO2, IFT122, IL18, IL20RB, ISCU, KANK1, KCNAB2, KCNG2, KIAA0930, KLHDC4, KLHDC7A, KLHL21, KLHL26, KLHL38, KNDC1, LOC102723475, LRRC4C, MAGEB18, MARCHF10, MCF2L, MISP, MMP17, MSI2, MUC3A, MUC5AC, MYO1G, NCAN, NR2C2AP, NRXN3, NSUN6, ONECUT3, OPTC, ORM1, OTOF, P2RY10, PARP10, PAX2, PAX7, PDE9A, PHACTR3, PIK3R3, PLXNA1, PPP2R2C, PPP2R5B, PPP6R1, RBFOX3, RGL4, RIMBP2, RIPK4, RNF213, RPEL1, RPS21, RPS6KL1, RUMY3, SALL1, SCAF4, SCARA5, SERPINA12, SHC2, SHH, SLC22A11, SLC22A12, SLC35F3, SLC4A5, SLC6A11, SLCO3A1, SLK, SNX8, SOD2, SOX8, SPEF2, SPINK2, SRL, STX2, SYNJ2, SYTL3, TARS1, TDRP, TFF3, TIMP3, TJP1, TLR10, TLR3, TMBIM1, TMEM114, TMEM41A, TMPRSS2, TNFRSF6B, TOM1, TRIM43, TSHZ2, TYK2, UBE2G2, UBE3A, UBL4B, VIPR2, ZBTB42, ZC3H6, ZNF557, ZNF579, ZNF624

Column: NIHMS2004875-supplement-3.xlsx-sheet1-Supplemental_Table_2_Sequences_of_qRCR_primers
Genes (6): ACTB, FOXM1, HLX, LIN9, MYC, TBX2
